Gene lists read by software from the paper's tables and supplementary files (Rummagene). Names were converted to human gene symbols, whatever the organism studied; row order is not kept.

Genes (9): TNFAIP3, BTG1, CD70, SOCS1, GADD45B, ZFP36L1, MYC, CDKN2B, CDKN2A
Column: JHA2-6-e70118.nxml-TABLE_1-Skin_sample

Paper: PMC12314783
